Paper: PMC3853418 (part 1 of 2)
Source: Rummagene, which extracts columns of genes from supplementary tables. Genes are given as human symbols even where the study used another organism, and not in the table's order.

Column: 1756-8935-6-34-S2.pdf-1-POLDIP2
Caption: To gain mechanistic insights into the observed effects of H**2**  Additional file 2: Table S1List of H2A.Z enriched genes by ChIP-seq  Click here for file
Genes (41): ARID4A, ARL11, ATF2, ATXN3, BBS1, CAB39L, CBLL1, CCDC34, CDC73, DCAF11, DHRS13, DNAJC28, ELMO2, ERLIN2, FOXN3, GEM, GPR85, HNRNPA1L2, KCNS1, LGMN, LIN7C, MRPL11, MTRF1, OTUB1, PEX2, PLEKHH1, RAE1, RRM2B, SLC35B4, SSRP1, TMEM209, TMEM230, TPD52, TRMT1L, TRPT1, URI1, UTP6, VMA12, WDR19, WWP1, ZNF85

Column: 1756-8935-6-34-S2.pdf-2-AHCYL2
Caption: To gain mechanistic insights into the observed effects of H**2**  Additional file 2: Table S1List of H2A.Z enriched genes by ChIP-seq  Click here for file
Genes (43): AP5M1, ASRGL1, BLOC1S4, BLTP2, BSCL2, C6orf136, CPNE3, CRY2, DCPH1, ENTPD5, FAM185A, FGF19, GPD2, IFRD1, IFT20, ILK, KBTBD6, KDM1B, NDUFA5, NDUFAF6, NUDT22, PM20D1, PTGS2, PTK2B, RAB1B, RAD9A, RBM12B, RECQL, RIC3, RNGTT, SDHAF4, SLC25A19, SPIDR, SPTY2D1, SYVN1, THAP8, TLCD1, TMEM86A, TTC9C, VIRMA, WDHD1, ZC3H13, ZNF207

Column: 1756-8935-6-34-S2.pdf-3-ZSCAN12
Caption: To gain mechanistic insights into the observed effects of H**2**  Additional file 2: Table S1List of H2A.Z enriched genes by ChIP-seq  Click here for file
Genes (45): AKIP1, ALG5, ANKEF1, ANKRD13B, BPNT2, BRMS1, CHCHD5, COX16, DCLRE1C, FBXO24, GJC1, GOPC, GTF2H1, HM13, HOXB13, HSF2, KIF24, KPNA3, MPHOSPH6, MTRES1, MYO5A, NBN, NDUFS8, NUP58, PMPCB, PNPLA2, POLR1H, PROCA1, QTRT2, RNF32, RSAD1, SLC3A2, SLC46A3, SPAG8, SSR1, STX18, TASP1, TFB1M, TMEM143, TPK1, TRIM21, TUBD1, UNC119, USP8, ZNF649

Column: 1756-8935-6-34-S2.pdf-4-ZNF596
Caption: To gain mechanistic insights into the observed effects of H**2**  Additional file 2: Table S1List of H2A.Z enriched genes by ChIP-seq  Click here for file
Genes (43): ACP3, ACTL10, ACTR10, ATOH7, ATP5F1C, ATXN7L1, AURKA, BCL2L10, CLUL1, COX8A, CTR9, DGLUCY, DIDO1, DNAL1, ELOVL4, GSTK1, KIN, MADD, MED28, MLST8, NAA20, NFX1, PDS5B, PIP4K2A, PNISR, PPP2R5C, PTER, RGS2, RSU1, SERINC1, SLX4IP, TIMM10, TMX2, TRIM3, TRMT6, TRUB1, TSPYL1, VPS37A, WDR74, YIF1A, ZDHHC24, ZNF22, ZNF682

Column: 1756-8935-6-34-S2.pdf-5-SF3B2
Caption: To gain mechanistic insights into the observed effects of H**2**  Additional file 2: Table S1List of H2A.Z enriched genes by ChIP-seq  Click here for file
Genes (45): ANTXR1, ARMH4, ATP5F1E, BEND6, C10orf67, CDCA5, CHURC1, CLP1, CSE1L, DCTN6, DDB1, DEAF1, FOCAD, GON7, HLA-F, ISCA2, KLRG2, KY, MATN2, MRPL49, MRPS31, MTCH2, NDUFB9, NPHP1, NT5DC1, ORC5, PCDHB10, PCDHB5, PCDHB9, PGAP2, PIGU, PLGRKT, PRPF18, RALGAPB, RCE1, RNMT, SMC1A, SMPD1, SRD5A3, TOMM40L, TRIM13, VPS36, ZNF429, ZNG1B, ZSWIM1

Column: 1756-8935-6-34-S2.pdf-6-C3orf38
Caption: To gain mechanistic insights into the observed effects of H**2**  Additional file 2: Table S1List of H2A.Z enriched genes by ChIP-seq  Click here for file
Genes (43): ALG11, ARHGAP18, BEND3, BTN2A1, CHAC2, COG3, CPAP, DOCK4, EXOC1, FHIP1B, FIP1L1, GAL3ST4, GLUL, HAX1, HOXA13, IFI35, LMOD1, LRGUK, MED19, NIPAL1, NOA1, OTX1, PANK2, PCBD1, PNMA1, PSMC2, RINT1, RLN2, RPS6KA5, RPS6KB2, SDHAF2, SHARPIN, SLC35H1, SNX11, SPATA18, SS18L1, STBD1, TIGD3, TMEM14A, TSPAN15, TXNDC9, ZNF233, ZWINT

Column: 1756-8935-6-34-S2.pdf-7-GANAB
Caption: To gain mechanistic insights into the observed effects of H**2**  Additional file 2: Table S1List of H2A.Z enriched genes by ChIP-seq  Click here for file
Genes (31): CCDC66, CHCHD3, CNPY4, COPS6, CSPP1, CTSC, DDX18, ERG28, GPATCH11, GPC2, LPCAT3, MZT1, NRSN2, PACRGL, PC, PIBF1, POLD3, RBM25, RIBC1, SLC35B1, SLC35C1, STK3, STX5, THAP1, TMCO1, TMEM175, TMEM223, TRIM5, VCPIP1, ZNF772, ZSCAN23

Column: 1756-8935-6-34-S2.pdf-9-DCAF13
Caption: To gain mechanistic insights into the observed effects of H**2**  Additional file 2: Table S1List of H2A.Z enriched genes by ChIP-seq  Click here for file
Genes (39): ATF6B, CDC42BPG, CHMP2B, CLN5, CUX1, DCAF16, DDX11, EN1, FAM53A, GNA13, ITFG2, IVNS1ABP, LMNTD2, MMP20, MSL3, NCAPG2, NT5E, PARP11, PCNA, POMP, PPIB, PPP1R3B, RPS19BP1, RTTN, RWDD2B, SELENOH, SIRT3, TBC1D17, TMEM80, TRAPPC2, TRIM35, TUBAL3, VCPKMT, VPS35, WFS1, XRCC6, ZNF254, ZNF277, ZNRD2

Column: 1756-8935-6-34-S2.pdf-10-CST6
Caption: To gain mechanistic insights into the observed effects of H**2**  Additional file 2: Table S1List of H2A.Z enriched genes by ChIP-seq  Click here for file
Genes (22): AP2A2, COQ2, COX5B, CYP46A1, DIS3, DNA2, GINS4, IL15RA, MAN2B2, MOSPD3, NCOA4, NFATC4, OPN5, PCMT1, RBCK1, SLC25A15, SPATC1L, UBR7, WBP2NL, ZNF491, ZNF773, ZRANB2

Column: 1756-8935-6-34-S2.pdf-12-SLC35F5
Caption: To gain mechanistic insights into the observed effects of H**2**  Additional file 2: Table S1List of H2A.Z enriched genes by ChIP-seq  Click here for file
Genes (25): ATP5PO, CFL1, CNOT4, CYTH1, EVC, FHIP2A, GCC2, GRHL2, HPS5, LYN, MYO6, NAPG, NDUFV1, PARP14, PHRF1, PRDX5, PRMT3, PSMA2, PTPN4, RFC3, SEC63, SOCS4, TRPM7, ZNF415, ZNF433

Column: 1756-8935-6-34-S2.pdf-14-C4orf19
Caption: To gain mechanistic insights into the observed effects of H**2**  Additional file 2: Table S1List of H2A.Z enriched genes by ChIP-seq  Click here for file
Genes (45): AASDH, ACTR3B, ARF6, ARL14EP, ARPC1A, C3orf52, CCDC71, CDC42, CDC42EP2, CDK5R1, CHMP1B, DLD, FBXL5, GATD1, GPATCH2L, KBTBD7, KIAA1191, LCP1, LHFPL6, MCAT, MCPH1, MFHAS1, MTX3, MYBL2, NDUFAF4, NRXN2, NUDT18, PELI3, PFKFB3, PPP6R3, PRPS2, RBM5, RNF141, RRM1, RTN3, SART1, STMP1, STRIP2, SYAP1, TMEM168, TMEM184B, XPA, ZKSCAN1, ZNF33A, ZNF549

Column: 1756-8935-6-34-S2.pdf-15-METTL12
Caption: To gain mechanistic insights into the observed effects of H**2**  Additional file 2: Table S1List of H2A.Z enriched genes by ChIP-seq  Click here for file
Genes (43): ACAD9, BRF2, CCDC77, CLBA1, CLN6, CLTC, COMMD8, COMMD9, CTNND1, DCAF5, DCUN1D5, DDB2, DKK3, DUSP22, EXOC5, FNBP1L, GGCX, GNPDA2, HBS1L, L3MBTL3, LAMP1, LRRC59, MAP2K5, MOB1B, NEK4, OAS2, PPP1R3D, PRKDC, PUDP, PUS7, RB1, RTCB, SLC25A32, SLC25A44, SLC30A9, SLC35B3, SNRPB, SWT1, TMEM33, TOP6BL, VWA3B, WDR73, ZNF398

Column: 1756-8935-6-34-S2.pdf-16-ACO1
Caption: To gain mechanistic insights into the observed effects of H**2**  Additional file 2: Table S1List of H2A.Z enriched genes by ChIP-seq  Click here for file
Genes (45): ADAM10, CAT, CCDC191, CELF1, CNIH1, CNOT7, FLVCR2, GAK, GCA, GCC1, GKAP1, GPCPD1, GTF2E2, H1-5, HOXB4, IQSEC2, KDM5C, LYPLA1, MIMS1, NAA38, NRF1, OCIAD1, PDS5A, PEX16, PHOSPHO1, PKIB, POLA2, REEP4, RNF19A, RPL30, RSPH4A, SFXN4, SMIM20, SPINK2, SUPT20H, TNPO3, TP53, UBE2V1, USP5, USP6NL, WIPF1, XPNPEP1, ZFPL1, ZNF445, ZNF610

Column: 1756-8935-6-34-S2.pdf-17-GOLT1B
Caption: To gain mechanistic insights into the observed effects of H**2**  Additional file 2: Table S1List of H2A.Z enriched genes by ChIP-seq  Click here for file
Genes (45): AZIN1, BAD, BBOF1, CDK2, CORO2A, CPSF7, CR1L, CSK, DSE, EHMT2, EIF4EBP2, FAU, INTS5, MAF1, MANEA, MCM8, MMS22L, NCOA3, NRBF2, NUP98, OFD1, PLPP6, POFUT3, POGK, PPP1CA, RBM4B, SEC61A2, SH3BGR, SLC11A2, SLC16A10, SLC25A29, SNX1, SPRYD7, TAB1, TEP1, TMEM134, TMEM18, TMEM65, TRAPPC14, USPL1, YTHDF1, ZNF525, ZNF563, ZNF625, ZNF709

Column: 1756-8935-6-34-S2.pdf-18-MRFAP1L1
Caption: To gain mechanistic insights into the observed effects of H**2**  Additional file 2: Table S1List of H2A.Z enriched genes by ChIP-seq  Click here for file
Genes (41): ADRM1, AKAP11, BOD1L1, CAPZA2, CDC37L1, CDCA3, CEP290, CYP2R1, DHX35, E2F1, EBAG9, EFCAB6, EIF3E, FBXL4, FBXO30, FYN, GID8, HEATR5B, HELQ, INCENP, ING3, INTS14, LMAN2L, MCMBP, METTL3, OBI1, OVOL2, PPP1R13B, PRSS35, PYGO1, SMIM15, TBC1D31, TMEM177, TMEM179B, TP53INP2, TRMT112, ZCCHC4, ZFP91, ZFYVE26, ZNF248, ZNF582

Column: 1756-8935-6-34-S2.pdf-19-PPM1A
Caption: To gain mechanistic insights into the observed effects of H**2**  Additional file 2: Table S1List of H2A.Z enriched genes by ChIP-seq  Click here for file
Genes (20): CHD7, COX18, CTTN, ING4, MRFAP1, MYLK, NCAPG, NFXL1, NUDT2, NUP205, POM121L2, PRKAR2B, RRP8, SARAF, SINHCAF, SUSD6, TCEANC, TM9SF2, TSHR, YWHAB

Column: 1756-8935-6-34-S3.pdf-0-Unnamed_0
Caption: bladder cancer cells, with 2,115 genes being upregulated and 2,070 genes being downregulated (Figure **3**)  Additional file 3: Table S2Differential gene expression in cancer vs. normal cells  Click here for file
Genes (42): ACTA2, AXL, BIRC2, BIRC3, CDA, CPVL, CSAG1, CST6, CXCL1, CYGB, EGFLAM, ERP27, FBN2, FGD3, FHL1, FLNC, FSTL1, GTSF1, IGFBP7, IL13RA2, KRT6C, KRT7, LCP1, LTO1, LY96, MAGEA10, MAGEA6, MFAP5, OLR1, RNASE7, SERPINE1, SH3KBP1, SLC15A3, STMN3, SUN3, SYTL3, TIMM10, TMEM98, TOX2, TSPAN4, VGLL1, YAP1

Column: 1756-8935-6-34-S3.pdf-0-Unnamed_2
Genes (42): AKR1C2, AKR1C4, ALDH3A1, BST2, CDKN2A, CKB, CKMT1A, CKMT1B, CNTNAP2, CYBA, DSG3, FABP4, GJB6, GPX2, IFI44L, IRX4, KRT13, LGALS7, LGALS7B, LOXL4, MMP1, MMP10, MMP12, MMP13, MTAP, NLRP2, PTGS2, REC8, RGCC, RGMA, RYR1, S100A8, SOX2, SPRR1A, SPRR1B, SPRR3, THBS2, TNC, TNFSF10, UCHL1, UGT1A6, VIM

Column: 1756-8935-6-34-S3.pdf-1-C4BPB
Genes (45): ANKRD1, BEX4, BNIP3, CCDC9B, CD99, CFAP251, CFAP300, CSAG2, CYSRT1, DPYSL2, EPDR1, FCGRT, G0S2, GALNT12, GLIPR2, GNG11, HCLS1, ID3, IGFL1, IL7R, KRT14, LCN2, LTB, MAGEA12, MAGEA4, MAGEA9B, MAMDC2, MCOLN2, MXRA5, NPPB, PTGES, PTPN20, PTTG1IP, PUDP, RAB3IL1, SELENOM, SLC44A3, SPARC, SRPX, STARD10, TIMP2, TIMP3, TMEM123, TMEM52B, TPCN2

Column: 1756-8935-6-34-S3.pdf-1-IRX2
Genes (46): AUTS2, BMP7, CALML3, CCNA1, CEMIP, CRABP2, CRIP2, CX3CL1, CXCL10, CYP26B1, DPYSL3, EGR1, EMP3, ERAP2, GJB2, H1-2, H2AC18, H2AC19, H2AC6, HSPB1, IFI44, IRF7, ISG15, ISG20, KLHL35, KRTCAP3, LAMC3, LY6D, LYPD3, MGMT, MLLT11, NAB1, NKD2, NOTCH3, ODC1, PLEKHG4, PROS1, PTHLH, PTPRZ1, RAB7B, RPP25, SERPINB13, SLC4A11, SPOCK1, TPM2, VSNL1

Column: 1756-8935-6-34-S3.pdf-2-ZNF256
Genes (46): APLN, CAVIN2, CMBL, COMMD7, CSF2, CTTN, DNAJC15, ELOVL4, FOSL1, FUCA1, FZD2, GLDC, GLIPR1, HOXD10, IL1A, IL1B, IL32, IMMP2L, ITGB2, KLK5, KRT80, LHX1, LIMCH1, LIN28B, MAGEA3, MSX1, NNMT, NT5E, OGFRL1, PDGFRL, PLIN2, PRSS8, RHOBTB3, RIPPLY3, RTTN, SAA1, SERPING1, SH3GL2, SLCO2A1, SRPX2, STC1, TGM2, TOP6BL, TP53I13, UBASH3B, ZNF22

Column: 1756-8935-6-34-S3.pdf-2-NPW
Genes (43): ACKR3, ADAM23, CCL5, CLDN11, CLDN7, CSPG4, CYP1B1, DSC3, ECM1, FBLN2, FIBCD1, FZD1, GAL, GBP6, GNG4, GPNMB, H2BC5, HLA-B, HLA-F, HSD17B1, IFIT1, IL1RN, IL20RB, IL36G, IRS1, KRT16, LHX6, LMOD3, MARCKSL1, MFGE8, MX1, NHERF1, NINJ2, NUDT7, OAS2, OASL, PLCH2, PRR16, RBBP8, RTP4, SEMA3A, TNFSF9, TYMP

Column: 1756-8935-6-34-S3.pdf-3-ANTXR2
Genes (39): ARHGAP42, ARHGDIB, AZIN1, BNIP3L, CERCAM, CHPT1, CIBAR1, CLDN23, DDAH1, DRAM1, DUSP5, EPN3, FNBP1, HOXB7, HOXD11, ID1, IGFBP4, KHDC1L, LPAR1, MAP4K2, MERTK, MMD, MPP1, NAMPT, NFE2L3, NMT2, PPFIA1, RAB34, RIPK2, RRAS2, SEMA4D, SFRP1, SLC16A2, SLC2A10, STX3, TMED5, TOX2, WWC1, ZIK1

Column: 1756-8935-6-34-S3.pdf-3-CYP2S1
Genes (41): AHNAK2, ANKRD29, APRT, C5, CATSPER2, CIDEB, DDX60, ETFB, FST, GPC1, GPR68, GSTT1, H2AC20, H2BC12, H2BC21, HFE, IFIT3, IRX3, KLF13, KRT15, MGST1, MN1, NRG4, OAS1, PALMD, PLEKHA4, PTK6, RASIP1, RSAD2, S100A14, SERPINI1, SLC16A9, SNCA, SOX21, STOM, TLE4, TMEM79, TRIM4, TSPAN7, TUSC1, ZDHHC11

Column: 1756-8935-6-34-S3.pdf-4-NRG1
Genes (45): ABHD8, ADCK2, ALDOC, AMD1, CAP2, CCN6, CPA4, CPNE1, CXCL8, CYBRD1, DCBLD2, DENND2A, ECHDC3, EHD1, EMP1, ENG, EPHA1, ESM1, FADD, HNRNPUL2, KCNN4, KRT8, LPXN, MGARP, MME, MSRA, MSRB2, MTF2, PCGF2, PLAAT3, PLAT, POLM, PROSER2, PSG4, QPCT, RHOT1, SCNN1A, SERPINB2, SMO, STK3, TNFAIP2, TXNIP, UGCG, WDR72, WFDC2

Column: 1756-8935-6-34-S3.pdf-4-KLK11
Genes (39): ABRAXAS1, AQP3, ARMCX2, ASCL2, CBS, CCBE1, CD58, CFAP74, CHURC1, COL4A5, COL7A1, CTXN1, DUSP19, DYNC2H1, DYNLT2B, EID2B, FLRT2, GRIPAP1, HSPB8, IFI6, IGFBP2, ISL1, KRT6B, LCMT2, LTB4R, MRPS11, PBX3, PIK3IP1, PKP1, PLA2G4A, PTMS, QRFPR, SHROOM4, SLC2A5, STAT1, TMEM17, TRIM22, USP18, XTBD1

Column: 1756-8935-6-34-S3.pdf-5-DDX43
Genes (46): ACO1, AGAP3, ALDH7A1, ANKRD46, ASPH, B3GNT6, BLTP2, CCL20, COPRS, CTSB, DAG1, DENND11, EPB41L2, ERI1, FOXO1, FZD3, GALM, GOLT1A, GPRC5A, GSDMD, HOXB5, HS3ST1, IGHMBP2, IL1RAPL1, INSIG2, KIAA1549L, LYRM1, MCRIP1, MET, MGARP, MRPL21, PDZK1IP1, PEA15, PPP4R4, RBM17, RIPOR1, RRAGD, RUBCNL, SH3GL3, SLC49A4, SOX9, TC2N, TMEM14B, TRAPPC6A, TRNP1, TSPAN33

Column: 1756-8935-6-34-S3.pdf-5-FAM73A
Genes (46): AHNAK2, CEP19, CHD9, DMRT2, DRC4, ECH1, EFEMP1, EMILIN2, FKBP14, FMC1, GLB1L2, GPX3, HES4, HLA-G, HSPA2, HSPB3, IFI35, INO80C, IQGAP2, JUP, KCNK6, KRT17, LXN, MAGED1, MCMDC2, METTL21A, MT1E, NOTCH1, NT5C3A, NTRK2, OAS3, PLSCR1, PODXL2, RUNX3, SEMA3E, SERPINB4, SYCP2, SYK, TCEA3, TENM4, TP53, UCP2, XRCC2, ZNF14, ZNF394, ZNF549

Column: 1756-8935-6-34-S3.pdf-6-ZNF415
Genes (46): ACER3, ACSF2, ADA, AFAP1, ATP5MK, ATP6V0E2, CLIC3, CMTM8, CNTN5, CSRP2, CTDSPL, DAB2, ETV4, EXT1, FAM20C, FGGY, GPR137, HOPX, HSF2BP, HSPA1B, IKBKE, KCTD12, LARP6, MED19, MUC20, NEDD4L, NGF, OPTN, PARVA, PBK, PGM1, PINK1, PLEKHF1, RGS10, RNFT2, RPS6KA4, SERPINB7, SIPA1, SLC45A3, SLCO1B3, ST13, STRADB, SUGT1, THBD, TM7SF2, UQCC3

Column: 1756-8935-6-34-S3.pdf-6-LOC100128309
Genes (42): ABCC5, ABLIM1, ALKBH2, ARTN, CBLN2, CCDC125, CCL2, CDK6, CFH, CHCHD10, CLDN5, COA8, CYB5D1, DDX51, DUS3L, EAF2, FOXQ1, GOLGB1, H2BC11, HYPK, INA, KLF9, KRT5, LRRFIP1, MAGT1, MAP2, MXD1, OSBP2, PLXDC2, PRKCQ, RASSF9, RHBDD2, RNF212, SAMD9, SERPINB3, SERPINH1, SH3BGRL, SHC1, VTCN1, WNT4, ZNF280C, ZNF69

Column: 1756-8935-6-34-S3.pdf-7-TRIM17
Genes (41): ADRB2, APCDD1L, BSCL2, C1S, CD47, CYP4F11, DHCR7, DNAJB6, EFHD2, EPCAM, FADS3, FAP, FIS1, GIT1, ITGB5, LIPC, MT1F, MYO1D, NGFR, OTUD6B, PABPC1, POLR2J, PTDSS2, PTPRM, PXYLP1, RAD54B, RB1CC1, RNASET2, ROR2, SLC25A37, SLIT2, SNTA1, STIP1, TCEA1, TLCD4, TMEM179B, TMEM45A, TMUB1, ZNF114, ZNF185, ZSCAN18

Column: 1756-8935-6-34-S3.pdf-7-HSD17B4
Genes (42): ALS2, ARL16, ARL9, BLZF1, CTSD, DNAJC12, ELAVL2, ERAP2, FGFBP1, FOSB, FUT4, FYB1, GCLC, H2AJ, HELZ2, HMGN5, HSD17B7, KBTBD11, LRRC8A, MMP9, MZF1, NCOA7, NLRP8, NUDT11, PANX2, PAPLN, PCDH19, PI3, RHOU, SCO2, SDR42E1, SERPINB1, SLC25A23, SNRPN, SNURF, SPRR2D, TOR4A, TPST1, TSPAN10, USP49, ZNF682, ZNF738

Column: 1756-8935-6-34-S3.pdf-8-SLC46A3
Genes (42): AADAC, ANGPTL4, ANO6, ARL2, ATP5MJ, BACE2, CAPN1, CCN1, CGN, DHRS13, DIAPH3, DUS4L, FAM50B, FTH1, GPX7, HEBP1, HMGA1, IL1R2, KLHL29, LHFPL6, MRPL11, MRPS6, NFIB, PACS1, PCNX3, PDP1, PPM1M, PPP1R35, PPP2R2C, PRKAG2, QPRT, RFTN1, RHOB, RTN3, SEMA4F, TGFBR3, TMEM25, TRAF4, UNC119, VPS37C, XG, ZNF395

Column: 1756-8935-6-34-S3.pdf-8-SNORD36A
Genes (45): ADAMTSL5, AOPEP, ARL4A, BCL11A, CHMP1B, DMC1, FAM156B, FOS, FOXD1, GJB5, H2AC25, H3C8, LAMP3, LPAR6, MAP3K6, MBD4, MEIS2, MFSD11, MPPED2, MT1X, MVB12A, NFIX, NREP, OPN3, P3H4, PER3, PFKFB4, PLTP, PRMT6, RNF128, RRM2, SESN3, SIPA1L2, SLC25A28, SPRR2F, SQOR, SRPK2, SRSF8, SYBU, TDRD1, THOC5, TP63, UNC5A, ZFAND2A, ZMAT3

Column: 1756-8935-6-34-S3.pdf-9-FGD1
Genes (46): ANGPT1, ASAP1, BANF1, BCAS4, BEX2, C1QTNF1, CCND1, CHST13, DPF2, EHBP1L1, EXT2, FLNB, FOXN3, GPX1, KCNS1, KPNA3, LMBR1, LRRC20, LTBP2, MTSS1, MYO18A, NDRG3, NICOL1, NYNRIN, OSGIN2, OTUB2, PACSIN3, PEAR1, PFKFB3, SCYL1, SEL1L3, SHROOM3, SLC16A10, SLC2A9, SLC33A2, SLC44A2, SNAP91, SORBS3, SSRP1, SUCLA2, SYTL4, TMEM171, TSEN15, VIRMA, WNT5B, ZNF20

Column: 1756-8935-6-34-S3.pdf-9-LOC645553
Genes (42): ABCB6, ARHGEF19, ATG16L1, B3GALT6, B9D2, CD2BP2, CDKN1A, CMPK2, CYB5A, DENND2C, EIF4E2, EXO5, FAM117B, GBP2, H4C12, H4C8, HENMT1, HES2, HPSE, IFITM1, IGSF3, IP6K2, KEAP1, LRRC8D, MCEE, NME3, NPL, P2RY1, P3H2, PELI2, PXDN, SLC25A51, SLC36A1, SOX4, SREBF1, STARD5, SUSD6, SYNM, TIMM22, TMEM106A, TSHZ2, ZNF483

Column: 1756-8935-6-34-S3.pdf-10-LOC644879
Genes (43): ADAP2, AGAP3, ANG, BAD, CARHSP1, CATSPER1, CHCHD6, COG5, DNER, DRAP1, EPAS1, EPHX2, FOXA1, FUT8, HIPK2, HSD17B11, KLF6, LRCH2, LYPLA1, MICB, MMP7, NSMF, PATL1, PLEKHA6, POPDC3, PPARG, PPP1R14B, PSTPIP2, RAB3IP, SDCBP, SMIM19, SMS, TAF1B, TMEM9, TPRA1, TSPAN6, TSPAN9, TUB, UPK1B, VEGFB, WTIP, XDH, ZNF358

Column: 1756-8935-6-34-S3.pdf-10-ABCC3
Genes (41): AGRN, AKR1C3, ALDH16A1, ALKBH6, AMMECR1, B4GALNT1, C1orf116, CBLB, CYP27C1, DENND2D, DPCD, DSC2, DUSP18, ELL2, FBXO4, GAMT, GTF2F1, HLA-A, HNRNPU, IFIH1, INPP1, IRF9, ITPRID2, KCNH6, LHX2, MANBA, NCK1, NCR3LG1, OSCP1, P2RY11, SERTAD1, SETD6, SPHK1, SPOCD1, STAT2, STING1, STK38, TUBGCP5, U2SURP, WDR75, YWHAG

Column: 1756-8935-6-34-S3.pdf-11-TMEM14C
Genes (45): A4GALT, AGFG1, AGPAT4, ARHGEF35, ASB9, C1R, CA12, CD55, CDH13, CDKN3, CDS1, CENPM, CHMP2B, CMTM7, CNN3, DEFB103B, DLD, EBPL, EGLN3, EIF2S2, ELFN2, ETV6, FHL2, FRMD4A, MKLN1, NEO1, NFKBIA, NOA1, NSFL1C, OR56A3, PCDHB2, PHF3, PIP4P2, PRKCB, REPIN1, RGS20, RPL23A, SLC11A2, SLC75A1, ST3GAL6, TMEM64, TNPO3, TXNRD1, VCAN, VSTM1

Column: 1756-8935-6-34-S3.pdf-11-MRPL54
Genes (41): ABHD3, BCL2L13, CBX2, CCDC3, CFAP119, CFD, CHPF, COX19, CRCP, CYCS, CYP26A1, DIAPH2, DNM1, GCNT1, GJA1, GJA3, GTF2I, HES5, HPDL, IFI30, LIG1, NHLH2, NHSL3, NUP188, OSGEP, RHBDD3, RHBDL2, SAMD9L, SEMA3C, SERPINB5, SFXN1, SGPP2, SLC31A2, SLCO3A1, SNX29, SPRR2A, TCTN1, TMPRSS4, TRMT1, ZNF18, ZNF503

Column: 1756-8935-6-34-S3.pdf-12-UBTD1
Genes (47): AGBL5, AQP11, ATP9A, BMI1, C1QTNF6, CCDC167, CCNI, COPS6, CTSZ, CXCL6, CYB5R2, DGKQ, DUSP1, ELF3, EPHB4, ESYT2, FAM149B1, FAM3C, FERMT2, GCAT, GLT8D2, HSPA1A, KRT222, LAMB1, LBR, LIFR, MSANTD3, MZT1, NICN1, POLA2, RAB11FIP5, RAB32, RCN1, RFNG, RWDD2A, SCARA3, SHROOM3, SLC2A4RG, SRI, TESK1, TMEM97, UNC93B1, WDR33, WDSUB1, ZC2HC1A, ZDHHC13, ZNF706

Column: 1756-8935-6-34-S3.pdf-12-MRRF
Genes (44): AMTN, BTG2, C1orf53, C6orf141, CCDC22, CCNH, CCNO, CFLAR, CLK1, CPEB1, CYTH1, DPP7, EIF5A, EPHX1, EVPL, FXYD3, GLA, H4C14, IFI27L2, JUND, LEF1, MMACHC, MX2, NGEF, NUP42, NUP62CL, PCSK5, PDCD4, POGLUT1, PRDX2, PRKAB1, SCPEP1, SEC16A, SEC23B, SSR4, SULT1A1, TAF1C, TMEM154, TNFRSF14, TP63, TUFT1, YBX2, ZNF577, ZNF652

Column: 1756-8935-6-34-S3.pdf-13-SERTAD4
Genes (46): ADAM8, ADGRE1, AKTIP, APOBEC3G, ARHGAP22, CBX1, CCDC152, CDC42EP2, CDC42EP5, CREG1, ENTREP3, FAM111A, FAM89B, HRAS, IFI27L1, JDP2, KCNG1, KMT5B, MAST4, MRPL49, MTPN, NADSYN1, NKX3-1, NMU, PABPC3, PCOLCE2, PGM2, PIGP, RHNO1, RNF24, RPL28, SASH1, SH3BGRL2, SMYD3, SSPN, TACC3, TMEM216, UBASH3B, UST, VPS28, WBP4, ZDHHC5, ZFHX4, ZNF318, ZNF341, ZNRD2

Column: 1756-8935-6-34-S3.pdf-13-LOC100008588
Genes (44): ALDH3A2, ANKRD33, CENPV, CHRNA5, CNNM1, COL8A2, DMTF1, DTWD2, EXTL2, FKBP15, FZD9, GALNS, GINS3, H3C7, HERC2, HERC6, HEY2, HOMER2, IFNE, KLF11, KLHL28, KLK6, LTB4R2, MDK, MRPL46, MRPS30, NPNT, NSUN4, ODF2L, PAX9, PGD, PLIN5, PPA2, PPP2R5A, PRSS12, SOCS2, SPOUT1, SREK1, SSTR2, TDP1, TXLNA, WDR55, ZNF486, ZNF558

Column: 1756-8935-6-34-S3.pdf-14-SLC35D2
Genes (47): ABHD14A, ACOX3, APH1B, ARFGAP2, B4GALT5, C11orf68, CALD1, CANT1, CCNC, CDC25B, CTCFL, CTNNAL1, ENOPH1, ENPP4, FKBP1A, GRK2, IFT20, KLHL5, LAMTOR4, MAPK9, METTL25B, MGLL, MT1M, NEIL2, PCBD1, PCCA, PHGDH, PI4K2B, PM20D2, PNPLA2, POC1A, PXMP2, RAB1B, RAPGEF3, SIVA1, SLBP, SLC12A9, SLC7A2, SPINDOC, SPRY1, TFAM, TMEM200A, TSEN15, TWSG1, VAT1, ZNF433, ZNF583

Column: 1756-8935-6-34-S3.pdf-14-DMRTA2
Genes (42): ACAT2, AK2, BTN3A2, CD109, CD68, CLMP, CROT, CYTH1, EHHADH, ERCC1, GBP1, GSN, GSTO2, H1-10, HAS3, HNRNPH2, IQCK, KATNIP, KLHL21, LRP8, MINDY1, MXD4, NDUFAF7, NIPSNAP3A, NOL6, PHTF1, PIGW, PPIP5K1, PPL, PWWP3B, RASEF, RBM3, RIOK2, RPS23, TBC1D10A, TCF25, TP53INP1, TUBB3, UGGT2, UGT2B7, XAF1, ZNF223

Column: 1756-8935-6-34-S3.pdf-15-BCL2L1
Genes (46): AKT1, ALOX5AP, AOX1, AP1S2, APPL1, ARFGAP3, CBLL1, CD83, CGGBP1, CHMP4C, CNTNAP1, CPNE3, CRY1, DTD1, DUSP4, ELAPOR2, EPCAM, ETNK2, ETS1, GM2A, HSF2, LYL1, MARCO, MTCH2, NT5C3B, NTAN1, PLPP3, POLR2L, PRKCD, RPS19BP1, SIVA1, SLC30A9, SLC35A1, SMARCE1, SMCO4, SSH3, ST13, SUSD3, TMEM132A, TMEM165, TNIP1, TPM1, TRIB3, TRIP10, TSPAN5, WASL

Column: 1756-8935-6-34-S3.pdf-15-PPP1R3F
Genes (42): ADCY7, ALPP, ARHGAP32, CCDC88C, CDKN2B, CEACAM6, COQ9, DHX58, DPYD, ENSA, FANCE, FH, FOXE1, GIMAP8, GPATCH2, GPRIN1, HINT3, HSCB, IFIT2, IL17RD, KCTD13, KIAA0513, KRT4, LYSMD4, MAL, MYL5, NDUFAF1, PAM, PLPP2, POFUT1, RABEP1, RFX7, SEMA4B, SPINK5, SURF6, TAF15, TFDP2, TNNT1, TRAPPC13, TSHZ3, TYW1, ZFP37

Column: 1756-8935-6-34-S3.pdf-16-ZNF419
Genes (45): ADD1, ADISSP, C1orf115, C2CD2, CDK19, CDK2AP2, CLDN1, DLC1, DPY19L1, EIF3F, EZR, GPRASP2, GRSF1, GTPBP6, HMGN1, INAVA, INCENP, KCTD14, L3HYPDH, MAL2, OVOL2, PBX2, PCDHB5, PHF10, PISD, PNMA2, PPP1R21, RAB17, RHEB, RHOG, RNF144B, RRAS, RYBP, RYK, SAV1, SIRPB2, SNX5, SOWAHA, STAU2, SYPL1, TNFAIP3, UBE2H, UBE2J1, VCX, WARS2
